Paper: PMC10588110
Gene lists read by software from the paper's tables and supplementary files (Rummagene). Names were converted to human gene symbols, whatever the organism studied; row order is not kept.

Column: 13148_2023_1578_MOESM1_ESM.xlsx-STable_9-Unnamed_15
Caption: of blood metabolomic biomarkers related to the intake of folate and vitamins B6 and B**1**  Additional file 1: Table S1. Cohort characteristics for the B vitamin metabolomic biomarker discovery. Table S2. Blood metabolites associated with the dietary intake of folate (B9) and vitamins B6 and B12 (metabolome-wide Bonferroni-adj. p < 0.05). Table S3. B vitamin metabolomic biomarker associations adjusted for diet quality (AHEI-2010) and total energy intake (metabolome-wide Bonferroni-adj. p < 0.05). Table S4. B vitamin metabolomic biomarker associations with other nutrient intakes (metabolome-wide Bonferroni-adj. p < 0.05). Table S5. Summary of nutrients associated with the B vitamin metabolomic biomarkers identified (metabolome-wide Bonferroni-adj. p < 0.05). Table S6. B vitamin metabolomic biomarker associations with circulating blood levels of folate (B9), vitamin B12, hcy and hcy-s. Table S7. Metabolite associations with circulating blood levels of folate (B9), vitamin B12, hcy and hcy-s (metabolome-wide Bonferroni-adj. p < 0.05). Table S8. Cohort characteristics for the B vitamin metabolomic biomarker epigenome-wide meta-analysis. Table S9. Annotation of the epigenome-wide association meta-analysis of folate (B9) and vitamins B6 and B12 biomarker metabolites (epigenome-wide Bonferroni-adj. p < 0.05). Table S10. Epigenome-wide association of folate (B9) and vitamins B6 and B12 biomarker metabolites in the KORA F4 cohort (epigenome-wide Bonferroni-adj. p < 0.05). Table S11. Epigenome-wide association of folate (B9) and vitamins B6 and B12 biomarker metabolites in the TwinsUK cohort (epigenome-wide FDR = 10%). Table S12. Cohort characteristics for the B vitamin intake epigenome-wide meta-analysis. Table S13. DMP results in DMP results in the epigenome-wide association meta-analysis of folate (B9) and vitamin B6 dietary intakes. Table S14. Cis expression quantitative trait methylation signals from the BIOS consortium for the DMP identified in this study. Table S15. Gene expression results for the genes annotated in the biomarker metabolite EWAS meta-analysis
Genes (8): DOK1, VMP1, NRROS, LOXL1, SLC7A11, SCD, PFKFB4, TXLNA

Column: 13148_2023_1578_MOESM1_ESM.xlsx-STable_14-Unnamed_4; 13148_2023_1578_MOESM1_ESM.xlsx-STable_14-Unnamed_16
Genes (5): SLC1A5, VMP1, M1AP, LOXL3, DOK1

Column: 13148_2023_1578_MOESM1_ESM.xlsx-STable_15-Supplementary_Table_15_Gene_expression_results_for_the_genes_annotated_in_the_biomarker_metabolite_EWAS_meta-analysis
Genes (13): TXLNA, SCD, SLC1A5, SLC7A11, M1AP, PFKFB4, KPNA6, VMP1, SCARB1, CEBPB, LOXL3, DOK1, DYRK2
